Gene lists read by software from the paper's tables and supplementary files (Rummagene). Names were converted to human gene symbols, whatever the organism studied; row order is not kept.

Genes (191): AGTPBP1 AGTRAP AHNAK AKIRIN2 ANXA2 ANXA5 AOAH AP2S1 ARAP2 ARF5 ARHGAP26 ATP1B3 ATP2B1 ATP6V0B ATP6V0C ATP6V0D1 ATP8A1 ATXN1 B4GALT1 BLTP1 BRI3 BTBD9 CASP1 CAST CCL5 CD247 CD63 CD74 CD99 CEBPB CEMIP2 CHST11 CMIP CREBBP CST7 CTSD CTSS CUX1 CYBA CYRIB DDX3Y DIAPH1 DIAPH2 DNAJC1 DOCK2 DPYD DUSP1 EFHD2 EML4 EPS15 ETV6 EXOC2 FBXO11 FBXW7 FGFBP2 FLNA FOSB FTH1 FTL FYN GABARAP GAPDH GLIPR2 GNB2 GNG2 GPCPD1 GSK3B GSTP1 GUK1 GZMB GZMH H1-4 HLA-DPA1 HLA-DPB1 HLA-DRA HLA-DRB1 ID2 IDI1 IGF2R INPP5D IQGAP2 ITGB2 ITPR2 IVNS1ABP JARID2 KLRB1 KLRD1 LCP1 LGALS1 LITAF LPP LRBA LYST LYZ MAP3K2 MGAT1 MOB1A MON2 MYBL1 MYO1F MYO9B NAMPT NAPA NCOA2 NFAT5 NFE2L2 NFKB1 NFKBIA NKG7 NPC2 NR3C1 NR4A2 OAZ1 PAN3 PARP14 PARP8 PAXX PDE4D PICALM PIK3R1 PIK3R5 PKN2 PLCB1 PLEK PPP1R15A PPP2R5A PPP3CA PRELID1 PREX1 PRF1 PSAP PSME4 PTPRJ PYCARD QKI RAB1A RAB27A RAB5IF RAB8B RABGAP1L RAC1 RAP1GAP2 RAPGEF1 REL RNF125 ROCK1 RORA RPS4Y1 RTN3 RUNX3 S100A11 S100A4 S100A8 S100A9 SAT1 SBNO1 SCLT1 SH3BGRL3 SIK3 SIPA1L1 SLA SLCO3A1 SOD2 SPIDR SQSTM1 SRGN STK10 STXBP2 SYNE1 SYNE2 SYTL3 TALDO1 TBC1D22A TET2 TFDP2 TKT TLN1 TNFRSF1B TPM4 TSPO UBL3 UTRN UTY VAMP5 VASP VMP1 VPS13B ZBTB1 ZEB2 ZFAND3 ZFAND5
Column: mmc2.xlsx-Table_S2A-Table_S2A_Genes_upregulated_in_Doublet_origin_T_cells

Genes (65): ATP6V0E2 BACH2 CCR7 CD27 CNN2 DGKA EEF1B2 FHIT FLT3LG GIMAP1 GIMAP5 GRAMD1A GYPC HSPB1 HSPE1 IMPDH2 INPP4B ITGA6 LDHB LDLRAP1 LEF1 LTB MAL MYC NELL2 NOSIP NUCB2 OXNAD1 PCED1B PIM2 PRKCA RCAN3 RPL22 RPL28 RPL30 RPL31 RPL32 RPL34 RPL35A RPL36 RPL36A RPL37 RPL38 RPL39 RPL5 RPS12 RPS20 RPS21 RPS26 RPS27 RPS28 RPS29 RPS4X RPS8 SATB1 SCML4 SELL STMN3 TCF7 TESPA1 THEM4 TRABD2A TRAT1 TXK UBALD2
Column: mmc2.xlsx-Table_S2B-Table_S2B_Genes_upregulated_in_Singlet_origin_T_cells

Genes (466): A2M ABCB1 ABI3 ABLIM1 ACSL1 ACTN1 ADAM12 ADAM19 ADGRG1 ADRB2 ADTRP AIF1 AKT3 ALOX5AP ANK3 ANTKMT ANTXR2 ANXA1 ANXA2 AOAH AP3M2 APBA2 APMAP APOBEC3A APOBEC3G APP AQP3 ARAP2 ARB2A ARHGAP15 ARID1B ARID5B ARL15 ARMH1 ASCL2 ATXN1 AUTS2 BACH2 BATF BCAS3 BEX3 BIRC3 BTBD9 C12orf75 C1orf162 C1orf21 CAMK4 CAPG CARS1 CASK CBLB CCDC141 CCDC167 CCL4 CCL4L2 CCL5 CCR4 CCR6 CCR7 CD14 CD27 CD28 CD300A CD36 CD4 CD40LG CD55 CD63 CD68 CD69 CD74 CD81 CD82 CD84 CD8A CD8B CD99 CDC14A CDKAL1 CEBPD CEP78 CERS6 CFD CHMP7 CHST11 CHST12 CISH CITED4 CLDND1 CLEC7A CLIC3 CMC1 CMTM6 CMTM8 COLQ COTL1 CRIP1 CRIP2 CRTAM CSF3R CSGALNACT1 CST3 CST7 CTLA4 CTSC CTSH CTSS CTSW CX3CR1 CXCL8 CXCR3 CXCR4 CXCR6 CXXC5 CYB561 CYBB DDX3Y DGKA DMXL2 DNAJB1 DOCK9 DPP4 DUSP16 DUSP2 EEF1B2 EEIG1 EFHD2 EGR1 EIF2S3 ELK3 ELMO1 EOMES EPHA4 EPHX2 ERN1 EXOC4 EZR F2R F5 FAAH2 FAM117B FAS FBXL17 FCER1G FCGR3A FCN1 FCRL6 FGFBP2 FHIT FKBP11 FOSB FOXP1 FOXP3 FRY FUT7 FXYD5 GADD45B GATA3 GBP5 GLIPR1 GNLY GPHN GPR171 GPR174 GPR183 GPR65 GRN GSTK1 GYG1 GZMA GZMB GZMH GZMK GZMM HCK HCST HIVEP2 HLA-DPA1 HLA-DPB1 HLA-DQB1 HLA-DRA HNRNPLL HOPX ICOS IER2 IFI30 IFITM3 IFNGR1 IKZF2 IKZF3 IL10RA IL12RB2 IL18R1 IL18RAP IL23R IL2RA IL2RB IL32 IL6R IL6ST IL7R IMMP2L INPP4B ITGA4 ITGA6 ITGB1 JUN JUNB KDM6A KDSR KIF5C KIR3DL1 KIR3DL2 KLF12 KLF4 KLF6 KLHL5 KLRB1 KLRC2 KLRC3 KLRC4 KLRD1 KLRF1 KLRG1 KLRK1 LAG3 LDHB LDLRAD4 LDLRAP1 LEF1 LGALS1 LGALS2 LGALS3 LIMS1 LMNA LPAR6 LPP LRBA LRRN3 LST1 LTB LTK LYAR LYN LYST LYZ MAFB MAL MAML2 MAP3K1 MAP3K4 MAP3K8 MARCKSL1 MATK MED13L METRNL MFHAS1 MGAT5 MLLT3 MNDA MS4A6A MT-ATP8 MT-ND3 MT-ND6 MXRA7 MYBL1 MYC NAA16 NAMPT NCALD NCAM1 NCF2 NCF4 NCOA2 NCR3 NEK7 NELL2 NFKBIZ NIBAN1 NKG7 NOSIP NPDC1 NR4A2 NSG1 NT5E NUCB2 OSBPL5 OXNAD1 PAG1 PARP8 PASK PATJ PCED1B PCNX1 PDE3B PDE4D PDE7A PDK1 PECAM1 PELI1 PHACTR2 PI16 PID1 PIK3IP1 PIM1 PIM2 PLAUR PLCB1 PLCG1 PLCL1 PLEC PLEK PLP2 PLXDC2 PMAIP1 PPP1R14B PRDM1 PRF1 PRKCA PRKCH PRR5 PRSS23 PTPN13 PYHIN1 PZP RAB31 RABGAP1L RAD51B RAPGEF6 RBM47 RCAN3 RCBTB2 REEP3 RETREG1 RFX3 RGS1 RGS10 RHOC RILPL2 RNASET2 RNF157 RNF214 RORA RORC RPL22 RPL32 RPL34 RPL36A RPL37 RPL38 RPS13 RPS20 RPS25 RPS26 RPS27 RPS3A RPS4X RPS4Y1 RPS5 RTKN2 RUNX1 RUNX2 S100A10 S100A11 S100A12 S100A4 S100A8 S100A9 S100B S1PR5 SARAF SATB1 SELL SERINC5 SERPINA1 SESN3 SGMS1 SH2D1A SH2D2A SHMT2 SIK3 SIRPG SLAMF7 SLC11A1 SLC12A6 SLC2A3 SLC4A10 SLC8A1 SMYD3 SNED1 SNX9 SOCS3 SPI1 SPINT2 SPON2 STAM SUSD3 SYK SYNE1 SYTL2 TAFA1 TAGAP TBC1D4 TBX21 TCF7 TENT5C TESPA1 TEX14 TGFBR2 TGFBR3 THOC3 TIAM1 TIGIT TIMP1 TLE1 TMEM131L TMEM156 TMEM63A TMIGD2 TNFAIP2 TNFRSF18 TNFRSF25 TNFRSF4 TNFSF10 TNFSF8 TNIK TOB1 TOX TPST2 TRABD2A TRADD TRAF1 TRAT1 TRIB2 TSHZ2 TTC38 TTC39C TTN TXK TXN TYMP TYROBP UBALD2 USP10 USP15 UST UTRN VAV3 VCAN VIM VOPP1 VPS13B VTI1A WWOX YARS1 YBX3 YWHAH ZBTB16 ZBTB20 ZC3H12D ZEB2 ZFAND3 ZFP36 ZFP36L2 ZNF407 ZNF683
Column: mmc4.xlsx-res_0_8_top_50_Markers-Unnamed_1

Genes (18): ADK APOBEC3A CCDC200 CROCC DDX3Y FOLR3 HLA-DPA1 HLA-DPB1 HLA-DQB1 HLA-DRB1 HLA-DRB5 ICAM1 PTCH2 RPS4Y1 SKIL TNFSF8 UTY WDR74
Column: mmc5.xlsx-Table_S5A-Table_S5A_Genes_upregulated_in_Doublet_origin_Monocytes

Genes (18): ANXA6 ATP13A3 CHSY1 DYSF EAF1 F13A1 IFI6 MGST1 MXD1 NFE2 NFIL3 PADI4 PDE4D RGS2 S100A12 S100A8 SLC35F1 SOCS3
Column: mmc5.xlsx-Table_S5B-Table_S5B_Genes_upregulated_in_Singlet_origin_monocytes

Genes (315): ABI3 ACVR2A ADA ADAM15 AHNAK AKNA ALDH2 ANK3 ANKRD22 ANPEP AP1S2 APOBEC3A APOBR APOL6 ARAP1 AREG ARF3 ARHGAP15 ARHGAP24 ARL15 ARMH1 ASPH ATP13A3 ATP2B1 ATP5MC1 B3GNT5 BACH2 BATF3 BCAS3 BCL11B BCL2 BTBD9 C1QA CALHM6 CALML4 CAMK1 CAMK2D CAMK4 CCDC200 CCDC88B CCL3 CCL3L1 CCL5 CCNDBP1 CCR2 CD2 CD247 CD38 CD3D CD3E CD3G CD52 CD7 CD79B CD8A CD96 CDA CDK14 CDKN1C CERS6 CHMP4A CLEC10A CLU COMMD10 COP1 COX7B CPQ CRIP1 CRISPLD2 CROCC CSF1R CSF3R CST7 CTSL CTSW CUL1 CX3CR1 CXCL2 CXCL8 DCAF7 DENND1A DISC1 DOCK2 DOCK4 DOT1L DPYD DUSP2 DYSF EGR3 ELMO1 EMB EMP1 EPSTI1 EREG ETS1 EVL EXOC4 EXT1 F13A1 FAM20A FAM20C FCAR FCGR1A FCGR3A FHIT FMNL2 FOLR3 FOSL1 G0S2 GAPT GBP1 GBP2 GBP4 GBP5 GIMAP7 GNLY GPAT3 GPBAR1 GPR183 GRK2 GZMA GZMH GZMM HBEGF HDAC9 HERC5 HES4 HLA-DPA1 HLA-DPB1 HLA-DQA1 HLA-DQA2 HMOX1 HPCAL1 HSPB1 IER3 IFI44L IFI6 IFIT2 IFIT3 IFITM1 IFITM3 IL1B IL32 IL7R IMMP2L INPP4B INSIG1 IRAK2 IRF1 IRF9 ISG15 ITGAE ITGAM ITK JAK2 JARID2 JAZF1 JUN KLF12 KLF2 LAMP2 LAP3 LBH LCK LEF1 LGALS3BP LILRB1 LIME1 LINGO1 LMNA LRMDA LRP1 LTB MAFB MAML2 MAML3 MAP4K3 MAPK8IP3 MARCKSL1 MCTP1 MED13L MGLL MGST1 MICAL2 MPP7 MS4A4A MS4A7 MSR1 MT-ND3 MT2A MTSS1 MYH9 MYOF NAB2 NBEAL2 NCF1 NCOA2 NEURL1 NFKBID NKG7 NLRP12 NRG1 NRGN OCIAD1 OLR1 PADI4 PAG1 PAPSS2 PBX3 PDCD6 PELI2 PHLDA1 PHTF2 PIK3R5 PIM1 PLAAT4 PLAC8 PLAUR PLCB1 PLEC PPA1 PPARG PPIF PPM1L PREX1 PRF1 PRKCE PRKCQ PSMB9 PSMD7 PSME2 PSTPIP1 PTCH2 PTGS2 QPCT RAB11FIP1 RAD51B RASGRP1 RBP7 RETN RFX2 RGCC RHOC RHOH RIC1 RNASE6 RORA RPL14 RRAS RSRP1 RXRA S100A12 S100A8 SAMD4A SAMD9L SDC2 SERPING1 SETBP1 SGK1 SIDT2 SIGLEC1 SIGLEC10 SKAP1 SLAMF7 SLC35F1 SLC38A1 SLC8A1 SLC9A9 SMAD3 SNTB1 SNX9 SORL1 SPN SPOCK2 STAB1 STAT1 STAT4 SYNE2 TAP1 TBC1D5 TC2N TCF7 TCF7L2 TEX14 TGFBI THBD THBS1 THEMIS TMEM107 TMEM176B TNFAIP2 TNFSF10 TNRC18 TPCN1 TRPS1 TUBA1B UBE2E2 UBE2L6 UTRN VAMP5 VAV3 VPS13B WARS1 WDR74 WWOX XAF1 ZAP70 ZBTB20 ZFAND3 ZFAND6 ZNF217 ZNF331 ZNF407 ZNF703 ZNF804A
Column: mmc7.xlsx-top_50_Markers-Unnamed_1

Genes (86): ACTR2 ARHGAP26 ARIH1 BTG1 BTG2 CCNL1 CD69 CEMIP2 CENPC CFDP1 CHD1 CLK1 CMIP CNOT6L CTSS CUL4A CXCR4 CYTH1 CYTIP DDX21 DDX3Y DDX6 DHX9 DNAJB1 DUSP1 DUSP2 ECD EML4 FNBP1 FNDC3B FTH1 FTL GTF3A H1-3 H1-4 HIF1A IRF1 JUNB MAPK1IP1L MT-ATP6 MT-ATP8 MT-ND1 MT-ND2 MT-ND4 MT-ND4L MT-ND5 NAP1L4 NFKBIA PDE4D PIK3R1 PNISR PNRC1 PPP1CB PPP1R16B PPP2R5C RAD23B RIOK3 RNF125 RNF19A RPS4Y1 RSRP1 RUNX3 SFPQ SMCHD1 SRRM1 STAT3 STAT4 STK17B SYNE1 SYNE2 SYTL3 TCF25 TNFAIP3 TRA2B TSC22D3 TUT4 UBE2B UTY WBP11 WTAP YAF2 YPEL5 YTHDC1 ZFP36 ZFP36L2 ZNF331
Column: mmc9.xlsx-Table_S10A-Table_S10A_Genes_significantly_upregulated_in_doublet_origin_T_cells_in_Dengue

Genes (145): ACSL1 ACTR3 AFF4 AIF1 AKIRIN2 ANXA5 APOBEC3A ASAH1 B2M BCL2A1 BCL6 BHLHE40 BLOC1S6 CALR CD300E CD58 CD63 CD68 CD74 CDC42 CDKN1A CDKN2D CEBPB CLEC2B CMTM6 CRIP1 CSNK1A1 CTNNB1 CTSL CYRIA DDX21 DSE DUSP1 DUSP2 DUSP6 EEIG2 EGR1 ELF1 EML4 FCGR3A FTH1 GLUL GNA13 GNG2 HES4 HIF1A HLA-C HLA-DMA HLA-DPA1 HLA-DPB1 HLA-DQA1 HLA-DQB1 HLA-DRA HLA-DRB1 HSP90B1 HSPA5 ID2 IER5 IFI30 IFNGR2 IL1B INSIG1 IRF1 IRF2BP2 ITGAX JUNB JUND KLF10 KLF3 LCP1 LCP2 LGALS2 LILRA5 LIPA MAFB MAP1LC3B MAP3K8 MAPK6 MARCO MCL1 METRNL MIDN MS4A7 MT-ND2 MT-ND4L MT-ND5 MTSS1 NAMPT NDUFB2 NFAT5 NFIL3 NFKBIA NFKBIZ NLRP3 NPC2 NR4A1 P2RX1 PACSIN2 PDIA3 PFKFB3 PIM1 PIM3 PLAUR PLEK PLK3 PSAP PSME2 PTP4A2 PTPRC RAB22A RBM39 REL RGCC RHOC RNF149 RPS4Y1 RSRC2 SAMSN1 SAT1 SERPINA1 SERPINB9 SET SGK1 SHTN1 SIPA1L1 SLC2A3 SOCS3 SRGN STK17B SYAP1 TIMP1 TMED5 TMEM176B TOP1 TRAF3 TUBA1A TUBA1B USP12 UTY VAMP3 VAPA WARS1 YBX1 YWHAE ZFP36
Column: mmc10.xlsx-Table_S11A-Table_S11A_Genes_significantly_upregulated_in_doublet_origin_monocytes_in_Dengue

Paper: PMC12450731
